Paper: PMC8649849
Source: Rummagene, which extracts columns of genes from supplementary tables. Genes are given as human symbols even where the study used another organism, and not in the table's order.

Column: Supplementary_Data2.xlsx-VURvsNon_VUR-Unnamed_5
Caption: the threshold of differential expression change and P<0.05 as the significant threshold (Fig. 3A; **Table SII**)  Raw data of the differential proteins identified by mass spectrometry analysis between the VUR group and the non-VUR groups
Genes (227): A1BG, AACS, ABCA4, AHSA1, AK1, ALAD, ANXA11, AP1G1, APOB, APRT, ARFGEF1, ARHGAP1, ASAH1, ASS1, ATP11A, ATP6V1G1, B4GAT1, BASP1, BKGD, BROX, BTD, C1QA, CAB39L, CAPZA1, CAST, CCM2, CCT3, CD2AP, CD46, CD63, CD82, CD99, CDHR5, CEMIP2, CFHR1, CLCA4, CLDN2, COL1A1, CRIP2, CTSZ, CTTN, CYBA, CYSTM1, DAAM1, DBNL, DDX1, DLGAP4, DNAJC7, DPP6, DSC1, DYRK4, EML2, EPS8, EPS8L3, FREM2, FTCD, FURIN, GANAB, GCLC, GGACT, GLG1, GM2A, GNB1, GNG12, GOLGB1, GOLM1, GOT1, GPM6A, GRB7, GSK3A, GSTM3, GSTP1, GTF3C1, HAGH, HEBP1, HMGCS1, HNRNPA1L2, HPX, HRAS, IDH1, IFT54, INPP5E, IQGAP2, ISYNA1, ITGB8, ITIH4, KCTD12, KIF3A, KIFAP3, KYNU, LAMTOR3, LASP1, LCAT, LDHA, LIPE, LMAN2, LOC102724652, LRP2, MAN2B1, MAPK1IP1L, MARCKS, MARCKSL1, MBP, MDK, MEPE, MFSD12, MGAM, MGRN1, MOV10L1, MT1F, MT1H, MTOR, MYL6, MYO1B, MYO1C, NAGA, NAGLU, NAPSA, NCCRP1, NECTIN2, NGFR, NME1, NPHS2, NRAS, NTM, OAS2, OCLN, ORM1, ORM2, OXSR1, PACSIN3, PAK4, PCSK4, PDAP1, PDCD6, PEA15, PEF1, PGLYRP2, PLA2G2A, PLCB2, PLCG2, PLEKHB2, PLLP, PLPP1, PLPP3, PPIB, PPP1CA, PREP, PRG2, PRKAR2A, PRR15L, PRSS8, PRXL2B, PSAP, PSCA, PSMA5, PSMA6, PSMB4, PSMC2, PSMD13, PSMD8, PTGES3, QPRT, RAB11FIP1, RAB13, RAB17, RAB5A, RAB5B, RAB8A, RAC1, RAP2B, RASA2, RHPN2, RIDA, RILPL2, RNASE1, RNASE2, RNASE6, RRAS, S100A10, SCRN1, SEPTIN7, SERINC5, SH3KBP1, SHANK3, SLC15A2, SLC26A11, SLC29A1, SLC2A5, SLC47A2, SLC66A1, SMO, SMS, SNX5, SPART, STAP1, STK10, STK11, STUB1, STXBP3, SUSD2, SVIP, SWAP70, SYK, TBC1D10B, TC2N, TGOLN2, TINAGL1, TMA7, TMEM238, TMSB4X, TNXB, TOGARAM1, TPI1, TPM4, TPT1, UBA52, UNC5CL, UPB1, UPF1, VCAN, VGF, VPS37D, VTN, WIPF2, WWP2, XYLT1

Column: Supplementary_Data3.xlsx-Protein_Result-Unnamed_1
Caption: VTN (P=0.005), and COL1A1 (P=0.043) had significant differences between the two groups (Fig. 4D; **Table SIII**)  Raw data of the quantifiable proteins identified by parallel reaction monitoring validation
Genes (14): ASAH1, BASP1, COL1A1, CTSZ, DBNL, ITIH4, LDHA, LRP2, MGAM, MYO1C, PAK4, PDCD6, VTN, WIPF2

Column: etm-23-01-10988.nxml--Name
Caption: verification. The molecular location and functions of the 18 candidate proteins were listed in **Table II**  Cell localization and biological function of the 18 candidate biomarkersBASP1COL1A1VTNLRP2MBPTMSB4XWIPF2CTSZPGLYRP2MGAMMYO1CLDHAPDCD6DBNLPAK4ASAH1GSK3AITIH4
Genes (18): ASAH1, BASP1, COL1A1, CTSZ, DBNL, GSK3A, ITIH4, LDHA, LRP2, MBP, MGAM, MYO1C, PAK4, PDCD6, PGLYRP2, TMSB4X, VTN, WIPF2

Column: Supplementary_Data1.xlsx-Protein_quant-Unnamed_2
Caption: segment was 14,648.0. The present study identified 2,622.0 proteins, of which 2,024.0 were quantifiable (**Table SI**)  Raw data of all the quantifiable proteins identified by mass spectrometry analysis
Genes (1969): A1BG, A2M, A2ML1, AACS, AARS1, ABCA4, ABCB1, ABCB5, ABCB6, ABCC2, ABCC4, ABCF3, ABHD17A, ABHD17C, ABI1, ACE, ACE2, ACLY, ACO1, ACP1, ACP2, ACP3, ACSL4, ACTG1, ACTG2, ACTN1, ACTN4, ACTR2, ACTR3, ACY1, ACY3, ACYP2, ADA, ADAM10, ADAM9, ADAMTS1, ADARB1, ADCY3, ADD1, ADGRB2, ADGRF1, ADGRG3, ADGRG6, ADH5, ADH6, ADIRF, AGRN, AHCY, AHCYL1, AHNAK, AHNAK2, AHSA1, AHSG, AK1, AKAP12, AKAP7, AKAP9, AKR1A1, AKR1B1, AKR1C1, AKR7A2, AKR7A3, AKR7L, ALAD, ALDH1A1, ALDH1A3, ALDH1L1, ALDH3B1, ALDH7A1, ALDH9A1, ALDOA, ALDOB, ALDOC, ALOX15B, ALOX5, ALPI, ALPL, AMBP, AMN, AMPH, AMY1A, AMY2A, ANGPTL2, ANKFY1, ANKIB1, ANKMY2, ANO4, ANO6, ANPEP, ANXA1, ANXA11, ANXA13, ANXA2, ANXA3, ANXA4, ANXA5, ANXA6, ANXA7, ANXA9, AOC1, AOX1, AP1B1, AP1G1, AP1M2, AP2A1, AP2A2, AP2S1, APCS, APEH, APLP2, APMAP, APOA1, APOA4, APOB, APOC1, APOC3, APOD, APOE, APOH, APOL1, APPL1, APPL2, APRT, AQP1, AQP2, AQP3, ARF1, ARF4, ARF5, ARF6, ARFGEF1, ARFIP1, ARG1, ARHGAP1, ARHGAP12, ARHGAP17, ARHGAP18, ARHGAP26, ARHGAP29, ARHGDIA, ARHGDIB, ARHGEF1, ARHGEF10L, ARL13B, ARL15, ARL3, ARL8B, ARMC9, ARPC1A, ARPC1B, ARPC2, ARPC4, ARPC5L, ARRB1, ARRDC1, ARSA, ARSB, ARSF, ASAH1, ASGR1, ASL, ASPA, ASPDH, ASS1, ATG5, ATIC, ATOX1, ATP11A, ATP12A, ATP13A3, ATP1A1, ATP1B1, ATP2B1, ATP6V0A1, ATP6V0A4, ATP6V0D1, ATP6V0D2, ATP6V1A, ATP6V1B1, ATP6V1B2, ATP6V1C1, ATP6V1D, ATP6V1E1, ATP6V1E2, ATP6V1G1, ATP6V1H, ATP8B1, ATP9A, ATRAID, ATRN, AZGP1, AZU1, B2M, B3GAT3, B4GAT1, BACE2, BAG2, BAG3, BAG5, BAIAP2, BAIAP2L1, BASP1, BAX, BBOX1, BCAM, BCAS1, BCR, BDH2, BGN, BHMT, BHMT2, BICDL2, BIN1, BKGD, BLNK, BLVRA, BLVRB, BMP4, BPI, BPNT1, BRF1, BRK1, BROX, BSG, BST1, BST2, BTD, BZW1, C11orf52, C1QA, C1QB, C1QC, C1RL, C1orf116, C1orf232, C1orf50, C2, C2CD5, C3, C4A, C4B, C4BPA, C4BPB, C5, C5AR1, C6, C6orf132, C7, C9, CA2, CA4, CAB39, CAB39L, CACNA2D1, CACNA2D2, CACYBP, CADM1, CADM4, CALB1, CALM3, CALR, CAMP, CAND1, CANX, CAP1, CAPG, CAPN1, CAPN2, CAPN5, CAPN6, CAPN7, CAPNS1, CAPS, CAPZA1, CAPZA2, CAPZB, CARMIL1, CARS1, CAST, CAT, CBR1, CC2D1A, CC2D1B, CCDC112, CCDC146, CCM2, CCN3, CCNY, CCT2, CCT3, CCT4, CCT5, CCT6A, CCT7, CCT8, CD14, CD151, CD177, CD248, CD2AP, CD300LG, CD38, CD44, CD46, CD47, CD53, CD55, CD58, CD59, CD5L, CD63, CD81, CD82, CD9, CD99, CDA, CDC37, CDC42, CDC42BPA, CDC42BPB, CDC42SE1, CDC50A, CDC50B, CDH1, CDH11, CDH13, CDHR2, CDHR5, CDK16, CDK5RAP2, CEACAM5, CEACAM6, CEACAM7, CEACAM8, CEL, CEMIP2, CEP104, CEP120, CEP135, CEP290, CETN1, CETP, CFAP20, CFB, CFH, CFHR1, CFI, CFL1, CFP, CGN, CHGB, CHMP1A, CHMP1B, CHMP2A, CHMP2B, CHMP3, CHMP4A, CHMP4B, CHMP4C, CHMP5, CHMP6, CHP1, CIB1, CILK1, CKAP5, CKB, CLCA2, CLCA4, CLCN5, CLCN7, CLDN10, CLDN19, CLDN2, CLDN3, CLDN4, CLDN5, CLEC4E, CLEC5A, CLIC1, CLIC4, CLIC5, CLIC6, CLPS, CLRN3, CLTB, CLTC, CLU, CMBL, CMPK1, CMTM4, CNDP2, CNNM3, CNP, CNTN1, COASY, COBLL1, COL12A1, COL14A1, COL1A1, COL1A2, COL4A2, COL6A1, COL6A3, COMMD4, COMMD7, COMT, COPA, CORO1A, CORO1B, CORO1C, COTL1, CP, CPE, CPM, CPN1, CPN2, CPNE1, CPNE2, CPNE3, CPNE5, CPNE6, CPNE8, CPPED1, CPQ, CPVL, CR1, CRABP2, CRB2, CRB3, CRIM1, CRIP2, CRK, CRNN, CROCC, CRYAB, CRYL1, CRYM, CRYZ, CRYZL1, CSDE1, CSNK1A1, CSNK1G1, CSPP1, CSRP1, CST3, CST6, CSTA, CSTB, CTH, CTSA, CTSB, CTSC, CTSD, CTSG, CTSH, CTSS, CTSZ, CTTN, CUBN, CUL3, CXADR, CXCL12, CXCR1, CXCR4, CYBA, CYBB, CYBRD1, CYFIP1, CYFIP2, CYRIB, CYS1, CYSTM1, DAAM1, DAB2, DAG1, DAP, DBI, DBNL, DCD, DCDC2, DCTN1, DCTN2, DCXR, DDAH1, DDAH2, DDB1, DDC, DDI2, DDT, DDX1, DDX3Y, DEFA3, DENND2C, DEPTOR, DERPC, DHRS11, DIAPH1, DIP2B, DIP2C, DLD, DLGAP2, DLGAP4, DLST, DMBT1, DMXL1, DNAJA1, DNAJA2, DNAJB2, DNAJB4, DNAJC5, DNAJC7, DNER, DNM2, DNPH1, DOCK1, DOCK5, DOCK7, DOCK9, DOP1B, DPEP1, DPP3, DPP4, DPP6, DPP7, DPYS, DRAM2, DSC1, DSG1, DSP, DST, DSTN, DUOX2, DUOXA2, DUSP23, DUSP3, DYNC1H1, DYNC2H1, DYNLL1, DYRK2, DYRK3, DYRK4, DYSF, ECHDC1, ECM1, EDIL3, EEF1G, EEF2, EEFSEC, EEIG1, EFEMP1, EFEMP2, EFHD2, EFNB1, EFNB2, EFR3A, EGF, EHD1, EHD3, EHD4, EIF2S2, EIF3A, EIF3I, EIF3L, EIF4B, EIF4H, EIF5A, EIF6, ELANE, ELOB, EML2, ENDOD1, ENO1, ENPEP, ENPP3, ENPP4, ENPP6, ENTPD3, ENTPD8, EPCAM, EPDR1, EPHX2, EPPK1, EPRS1, EPS15, EPS8, EPS8L1, EPS8L2, EPS8L3, EPX, ERBB2, ERP29, ESD, EVPL, EXOC1, EXOC4, EXOC7, EZR, F2, F2R, F3, FABP1, FABP3, FAH, FAM107B, FAM151A, FAM177A1, FAM234A, FAM50B, FASN, FAT1, FAT4, FBN1, FBP1, FBP2, FBXL2, FBXO17, FBXO32, FBXW9, FCAR, FCER1G, FCGBP, FCGR2A, FCN1, FDPS, FEM1B, FERMT2, FGA, FGB, FGG, FGL2, FGR, FHL1, FHL2, FKBP1A, FKBP4, FLII, FLNA, FLNB, FLOT1, FLOT2, FMNL1, FN1, FN3K, FNBP1L, FOLH1, FOLR1, FREM2, FRK, FTCD, FTH1, FUBP3, FUCA1, FURIN, FXYD2, FXYD4, FYB2, G6PD, GAA, GABRA4, GALC, GALE, GALK1, GALK2, GALM, GALT, GANAB, GAPDH, GAPVD1, GBA1, GBE1, GBP1, GC, GCA, GCLC, GCSAM, GDA, GDI1, GDI2, GDPD3, GFPT1, GGACT, GGCT, GGH, GGT1, GHITM, GIGYF2, GIPC1, GIPC2, GJB1, GK3, GLA, GLB1, GLG1, GLIPR2, GLO1, GLOD4, GLTP, GLUL, GM2A, GMFB, GMFG, GMPPB, GMPR2, GNA11, GNA13, GNA14, GNA15, GNAI1, GNAI2, GNAI3, GNAQ, GNAS, GNAZ, GNB1, GNB2, GNB4, GNG10, GNG12, GNG5, GNG7, GNS, GOLGA7, GOLGB1, GOLM1, GOLPH3, GOT1, GP2, GPD1, GPD1L, GPI, GPM6A, GPR155, GPRC5A, GPRC5B, GPRC5C, GPT, GPX1, GPX2, GPX4, GRB10, GRB14, GRB2, GRB7, GRHPR, GRK6, GRN, GRTP1, GSDMD, GSK3A, GSR, GSS, GSTA2, GSTM1, GSTM3, GSTM5, GSTO1, GSTP1, GTF3C1, GULP1, GUSB, H1-0, H1-2, H1-5, H2AZ2, H2BC13, H3C15, H4C1, HAAO, HAGH, HBA1, HBB, HBD, HDGF, HDGFL2, HEATR9, HEBP1, HEBP2, HEG1, HEXA, HEXB, HGD, HGS, HGSNAT, HID1, HINT1, HINT3, HIP1R, HK3, HLA-A, HLA-C, HLA-DMB, HLA-DRA, HLA-DRB1, HMCN1, HMGCS1, HNMT, HNRNPA1L2, HNRNPA2B1, HOPX, HP, HPCAL1, HPD, HPGD, HPN, HPX, HRAS, HRG, HSP90AA1, HSP90AB1, HSP90B1, HSPA12A, HSPA1B, HSPA2, HSPA4, HSPA5, HSPA6, HSPA8, HSPB1, HSPE1, HSPG2, HTATIP2, HTRA1, ICAM3, IDH1, IFT172, IFT54, IFT56, IFT74, IFT81, IFT88, IGF2, IGF2R, IGFALS, IGFBP2, IGFBP7, IGSF8, IL18BP, IMPA1, IMPA2, IMPDH2, INAFM2, INPP5A, INPP5E, IQGAP1, IQGAP2, IST1, ISYNA1, ITCH, ITGA2, ITGA3, ITGA6, ITGAM, ITGAV, ITGAX, ITGB1, ITGB1BP1, ITGB2, ITGB3, ITGB5, ITGB8, ITIH1, ITIH2, ITIH4, ITM2B, ITM2C, ITPR2, IVL, JCHAIN, JPT2, JUP, KANK3, KCNJ1, KCNK5, KCTD12, KCTD3, KHK, KIF12, KIF1A, KIF21A, KIF3A, KIF3B, KIF5B, KIF5C, KIFAP3, KIRREL1, KL, KLC1, KLHDC7A, KLK1, KLK3, KNG1, KPNB1, KRAS, KRIT1, KRT1, KRT18, KYNU, LAIR1, LAMA5, LAMC1, LAMP1, LAMP2, LAMTOR1, LAMTOR2, LAMTOR3, LANCL1, LAP3, LASP1, LBR, LCAT, LCK, LCMT1, LCN2, LCP1, LDHA, LDHB, LDLR, LEPROT, LGALS1, LGALS3, LGALS3BP, LGALS7, LGALS8, LGALS9, LHPP, LIMA1, LIN7C, LIPE, LIX1, LLGL2, LMAN2, LOC102724652, LONP2, LPA, LRG1, LRP2, LRPPRC, LRRC47, LRRC57, LRRK2, LRSAM1, LSP1, LSR, LTA4H, LTB4R, LTBP1, LTBP2, LTBP4, LTF, LXN, LY6D, LY6H, LYN, LYPD2, LYPD3, LYPLA1, LYPLA2, LYZ, LZTFL1, MACC1, MADCAM1, MAGED2, MAN1A1, MAN2A1, MAN2B1, MAN2B2, MAP2K2, MAP2K6, MAP2K7, MAPK1IP1L, MAPRE1, MARCKS, MARCKSL1, MARVELD3, MASP2, MAT2A, MBL2, MBP, MBTPS1, MCOLN3, MDH1, MDK, MEAK7, MEGF8, MELTF, MEPE, METTL13, MFGE8, MFSD1, MFSD11, MFSD12, MFSD6, MFSD8, MGAM, MGRN1, MIEN1, MIF, MINK1, MIOX, MISP3, MITD1, MME, MMP7, MMP8, MMP9, MMRN1, MNDA, MOB1A, MOB2, MOV10L1, MPI, MPO, MPST, MRAS, MRGPRF, MSLN, MSMB, MSN, MSRA, MT1F, MT1H, MTHFD1, MTM1, MTOR, MTPN, MUC1, MUC13, MUC4, MUC5AC, MUC5B, MUC6, MVB12A, MVB12B, MVP, MXRA5, MXRA8, MYH10, MYH14, MYH9, MYL1, MYL12A, MYL6, MYO1B, MYO1C, MYO1D, MYO1E, MYO1H, MYO5A, MYO5B, MYO5C, MYO6, MYO7B, MYOF, MYSM1, MYZAP, NAGA, NAGK, NAGLU, NAPA, NAPG, NAPRT, NAPSA, NARS1, NCALD, NCCRP1, NCK1, NCK2, NCKAP1, NCKAP1L, NCSTN, NDRG1, NEB, NEBL, NECTIN2, NEDD4L, NEDD8, NEO1, NF2, NFASC, NGFR, NHERF1, NHERF2, NHSL3, NIBAN1, NIBAN2, NID1, NIT1, NIT2, NME1, NOC3L, NOS2, NPC1, NPC2, NPEPPS, NPHS1, NPHS2, NPR3, NPTN, NQO1, NQO2, NRAS, NSF, NSFL1C, NSG2, NT5E, NTM, NUDC, NUDCD2, NUDT3, NUDT4, NUDT4B, NUDT5, NUMA1, OAF, OAS1, OAS2, OCLN, OCRL, OLA1, OLFM4, OLR1, ORM1, ORM2, OSBP, OSTM1, OTUB1, OXSR1, P2RX4, P3H1, P4HB, PA2G4, PACS1, PACSIN2, PACSIN3, PAFAH1B1, PAG1, PAH, PAICS, PAK1, PAK2, PAK4, PALS1, PARD3B, PARD6B, PARK7, PARP4, PATJ, PBDC1, PBLD, PCBD1, PCBP1, PCDHGB4, PCDHGC3, PCK1, PCNX4, PCOLCE, PCSK4, PCTP, PCYOX1, PCYT2, PDAP1, PDCD10, PDCD6, PDCD6IP, PDE10A, PDE4DIP, PDE8A, PDE8B, PDGFRB, PDIA3, PDLIM1, PDLIM5, PDXK, PDZK1, PDZK1IP1, PEA15, PEBP1, PECAM1, PEF1, PELI2, PEPD, PEX11B, PFKL, PFN1, PFN2, PGA5, PGAM1, PGAP6, PGCKA1, PGD, PGK1, PGLS, PGLYRP2, PGM1, PGM2, PHACTR2, PHGDH, PHLDA3, PHYHD1, PI16, PI4K2A, PI4KA, PICALM, PIGR, PIK3C2G, PIK3IP1, PIP, PIP4K2A, PIP4K2B, PIP4P1, PIP5K1C, PITPNA, PITPNB, PJA1, PKD1, PKD2, PKHD1, PKLR, PKM, PKN2, PLA2G2A, PLA2R1, PLAU, PLBD1, PLCB1, PLCB2, PLCB3, PLCD1, PLCG2, PLD3, PLEKHA1, PLEKHB2, PLEKHF1, PLEKHF2, PLG, PLIN3, PLLP, PLPBP, PLPP1, PLPP3, PLS1, PLS3, PLSCR1, PLXNB2, PMM2, PMVK, PNKD, PNMA6F, PNP, PODXL, POLE, POLR2A, POLR2E, PON1, PPA1, PPIA, PPIB, PPID, PPIL1, PPL, PPM1A, PPM1H, PPP1CA, PPP1R16A, PPP1R21, PPP1R7, PPP2R1A, PPP2R2A, PPP3CA, PPP3R1, PPP5C, PQBP1, PRCP, PRDX1, PRDX2, PRDX5, PRDX6, PREP, PRG2, PRKAA1, PRKACB, PRKAG1, PRKAR1A, PRKAR2A, PRKCA, PRKCD, PRKCE, PRKCI, PRNP, PROCR, PROM1, PROM2, PROS1, PROSER2, PROZ, PRR15L, PRSS8, PRXL2B, PSAP, PSAT1, PSCA, PSMA1, PSMA3, PSMA4, PSMA5, PSMA6, PSMA7, PSMB10, PSMB2, PSMB4, PSMB6, PSMB7, PSMB9, PSMC1, PSMC2, PSMC4, PSMC6, PSMD1, PSMD13, PSMD2, PSMD3, PSMD6, PSMD7, PSMD8, PSMD9, PSME1, PSME2, PTEN, PTER, PTGDS, PTGER2, PTGES3, PTGR1, PTGR2, PTH1R, PTPA, PTPN11, PTPN13, PTPN23, PTPN6, PTPRC, PTPRD, PTPRH, PTPRJ, PTPRN, PTPRO, PTPRS, PTRHD1, PTTG1IP, PVALB, PYCARD, PYGB, PYGL, PZP, QDPR, QPRT, QSOX1, RAB10, RAB11A, RAB11B, RAB11FIP1, RAB11FIP5, RAB12, RAB13, RAB14, RAB17, RAB18, RAB19, RAB1A, RAB1B, RAB20, RAB21, RAB22A, RAB23, RAB24, RAB25, RAB27A, RAB27B, RAB29, RAB2A, RAB32, RAB34, RAB35, RAB3B, RAB3D, RAB43, RAB4B, RAB5A, RAB5B, RAB5C, RAB6B, RAB7A, RAB8A, RAB8B, RAB9A, RABGGTA, RAC1, RAC2, RACK1, RAD23A, RAD23B, RALA, RALB, RALGAPA2, RAN, RANBP1, RAP1A, RAP1B, RAP1GDS1, RAP2B, RAPGEF1, RAPGEF3, RARRES1, RARS1, RASA2, RASA4, RASAL1, RASSF1, RAVER2, RBKS, RBP5, RBX1, RDX, REG1A, REG1B, RELL1, RELT, RENBP, REPS1, REPS2, RETN, RFFL, RFTN1, RGN, RGS19, RHBDL3, RHCG, RHEB, RHOA, RHOB, RHOF, RHOG, RHOQ, RHPN2, RIDA, RILPL2, RIPOR1, RIT1, RNASE1, RNASE2, RNASE3, RNASE6, RNASET2, RNF149, RNF167, RNH1, RNPEP, RO60, ROCK1, ROCK2, ROR1, RP2, RPE, RPL12, RPL13, RPL18, RPL23A, RPL28, RPL7A, RPLP2, RPS12, RPS13, RPS14, RPS2, RPS28, RPS3, RPS6KA1, RPS6KA3, RPS8, RPS9, RRAGA, RRAGC, RRAS, RRAS2, RSU1, RTKN, RUVBL1, S100A10, S100A11, S100A12, S100A13, S100A14, S100A16, S100A4, S100A6, S100A7, S100A8, S100A9, S100P, SASH1, SBDS, SBSN, SCARB1, SCARB2, SCEL, SCG2, SCIN, SCPEP1, SCRN1, SCRN2, SDC1, SDC4, SDCBP, SDCBP2, SDF4, SDSL, SEC22B, SELENBP1, SELL, SEMA5A, SEMG1, SEMG2, SEPSECS, SEPTIN11, SEPTIN2, SEPTIN7, SEPTIN9, SERF2, SERINC1, SERINC3, SERINC5, SERPINA1, SERPINA3, SERPINA5, SERPINA6, SERPINA7, SERPINB1, SERPINB3, SERPINB4, SERPINB5, SERPINB6, SERPIND1, SERPINF1, SERPING1, SFN, SFRP4, SGTA, SH2D4A, SH3BGRL, SH3BGRL3, SH3BP4, SH3GL1, SH3GL2, SH3GLB2, SH3KBP1, SH3RF3, SH3TC1, SH3YL1, SHANK2, SHANK3, SHC1, SHMT1, SIAE, SIGLEC5, SIGMAR1, SIRPA, SKP1, SLC12A1, SLC12A2, SLC12A3, SLC12A4, SLC12A7, SLC12A9, SLC13A1, SLC13A2, SLC13A3, SLC15A2, SLC15A4, SLC16A3, SLC16A4, SLC16A9, SLC17A3, SLC17A5, SLC18B1, SLC1A1, SLC1A5, SLC22A11, SLC22A13, SLC22A2, SLC22A5, SLC22A6, SLC22A8, SLC23A1, SLC25A3, SLC26A11, SLC26A2, SLC26A4, SLC27A2, SLC28A1, SLC29A1, SLC2A13, SLC2A2, SLC2A3, SLC2A5, SLC2A9, SLC30A7, SLC34A1, SLC34A2, SLC35F6, SLC36A2, SLC38A7, SLC39A14, SLC39A2, SLC39A4, SLC3A1, SLC3A2, SLC44A1, SLC44A2, SLC44A4, SLC47A1, SLC47A2, SLC4A2, SLC4A4, SLC5A1, SLC5A10, SLC5A11, SLC5A12, SLC5A2, SLC5A8, SLC5A9, SLC60A1, SLC66A1, SLC7A8, SLC7A9, SLC9A3, SLCO4C1, SLK, SLPI, SLURP1, SLURP2, SMAD3, SMIM1, SMIM22, SMIM24, SMIM5, SMO, SMPDL3B, SMS, SNAP23, SNCG, SND1, SNF8, SNX1, SNX12, SNX17, SNX18, SNX4, SNX5, SOD1, SOD3, SORD, SORL1, SPAG9, SPARCL1, SPART, SPAST, SPATA7, SPEN, SPINK1, SPINK5, SPINT1, SPINT2, SPN, SPNS2, SPP1, SPRR1A, SPTAN1, SPTBN1, SQSTM1, SRC, SRF, SRGAP2B, SRI, ST13, STAM2, STAMBP, STAP1, STAP2, STARD3NL, STAT1, STAT3, STAT5B, STEAP4, STIP1, STK10, STK11, STK11IP, STK24, STK25, STK26, STK3, STK38, STMN1, STMN2, STOM, STRA6, STRADB, STUB1, STX11, STX3, STX4, STX7, STX8, STXBP2, STXBP3, STYK1, STYX, SUCNR1, SULF2, SULT1A2, SULT1C2, SUSD2, SUSD5, SVIP, SWAP70, SYK, SYMPK, SYN1, SYNPO2, SYT1, SYT7, SYTL1, SYTL2, SYTL4, SYTL5, TACC1, TACSTD2, TAGLN2, TALDO1, TAOK1, TAOK2, TAOK3, TARS1, TATDN1, TAX1BP3, TBC1D10A, TBC1D10B, TBC1D13, TBC1D4, TBCA, TC2N, TCAF1, TCHH, TCP1, TENM4, TES, TF, TFB1M, TFF1, TFF2, TFF3, TFG, TFRC, TGFBR3, TGFBRAP1, TGM2, TGM4, TGOLN2, THPO, TIMP1, TINAGL1, TJP2, TKFC, TKT, TLN1, TLR3, TM4SF5, TM7SF3, TM9SF2, TMA7, TMBIM1, TMC4, TMC5, TMC6, TMED6, TMEM106B, TMEM171, TMEM176A, TMEM176B, TMEM178A, TMEM179B, TMEM192, TMEM238, TMEM50B, TMEM52B, TMEM59, TMEM63A, TMEM72, TMPRSS2, TMSB4X, TMT1A, TNC, TNFAIP2, TNFSF10, TNIK, TNXB, TOGARAM1, TOLLIP, TOM1, TOM1L1, TOM1L2, TPCN1, TPCN2, TPI1, TPM4, TPMT, TPP1, TPP2, TPPP3, TPT1, TRAF6, TRAF7, TREH, TRIM14, TRIM25, TRIM47, TRIOBP, TRIP10, TRIP6, TRPM7, TRPV5, TSC22D1, TSG101, TSN, TSPAN1, TSPAN14, TSPAN2, TSPAN3, TSPAN6, TSPAN7, TSPAN8, TSPAN9, TSPO, TTC38, TTLL12, TTR, TTYH2, TTYH3, TUBA1C, TUBB4B, TWF1, TWF2, TWSG1, TXN, TXNDC17, TXNL1, TXNRD1, TYK2, TYMP, TYROBP, UACA, UBA1, UBA52, UBE2K, UBE2L3, UBE2M, UBE2N, UBL3, UBQLN1, UBTD2, UCHL1, UCHL3, UEVLD, UFC1, UGDH, UGP2, ULK3, UMAD1, UMOD, UNC45A, UNC5CL, UPB1, UPF1, UPK1A, UPK1B, UPK2, UPK3A, UPK3B, UPK3BL2, USH1C, USO1, USP14, USP5, USP8, USP9X, VAMP3, VAMP5, VAMP7, VAMP8, VASN, VASP, VAT1, VAV3, VCAN, VCL, VCP, VDAC1, VDAC2, VGF, VIL1, VIM, VMO1, VNN1, VNN2, VPS13C, VPS16, VPS28, VPS29, VPS35, VPS36, VPS37A, VPS37B, VPS37D, VPS4A, VPS4B, VPS9D1, VTA1, VTCN1, VTI1B, VTN, VWA5A, VWF, WARS1, WASF2, WASHC2C, WASHC3, WASL, WBP2, WDR1, WDR35, WDR48, WDR72, WFDC2, WIPF2, WWP1, WWP2, XPNPEP2, XPO1, XPO7, XRN2, XYLT1, YES1, YIPF3, YWHAB, YWHAE, YWHAG, YWHAH, YWHAQ, YWHAZ, ZBTB18, ZC3HAV1, ZDHHC1, ZDHHC2, ZFYVE19, ZG16B, ZMPSTE24, ZNF185, ZNRF2, ZYX
